Paper: PMC10883561
Gene lists read by software from the paper's tables and supplementary files (Rummagene). Names were converted to human gene symbols, whatever the organism studied; row order is not kept.

Column: pone.0298883.s003.xlsx-Case_Studies-Gene_involved
Genes (11): ADAM9, COL1A1, CYP1B1, FOXC1, GJA8, MYOC, OAT, OPTN, PAX6, PITX2, PLOD2
